Paper: PMC7948363
Source: Rummagene, which extracts columns of genes from supplementary tables. Genes are given as human symbols even where the study used another organism, and not in the table's order.

Column: 13073_2021_Article_857.nxml--Target_gene
Caption: been conceived to modify causal variants or disrupt harboring CREs to dissect GWAS (Table **1**)  Summary of studies that employ genome editing technologies to investigate the functions of GWAS lociBCL11AFGFR2Agtrap, Mthfr, Clcn6, Nppa, Nppb, and Plod1MYC31 (possible)Nr2f2PHACTR1IRX3 and IRX5RFX6SNCAUPK3AACSL5n.a.PTGER4CDKAL1, KCNQ1, and KCNJ11MYC and PVT1CCNE1SLC22A1STXBP5MIR137Rffl-lnc1EDN1CEBPAANTXR2CPNE1 and ERGIC3GATA4GCKRZNF423ATP2B4ATF7IP, PDE4BHOXA13, HOTTIPGREB1LCHSY1SHROOM3LINC00339PCAT19 and CEACAM21RANKLSOX2 and FOXD1DSPKCNN3 and KRT78ΔNTP63 and p63PLPP3NFKB1 and MANBABACE2FAM13ABLKGPC1 or ADD3SOX17FERMT2CXCLs (CXCL2, 3, 5, 6 and 8), EREG and EPGNVLDLR and SMARCA2MFGE8 and HAPLN3LHFPHBP1CD36TGFB2AIDAHAND1CDK5RAP3, STRAP and DRD2CAV1ABCC5FURIN, SNAP91, TSNARE1 and CLCN3PITX2slc9a3r1MYCPTPN22, PTPN2SPRY2LIN28BTNFAIP3CD9 and PLEKHG6MSMB and SNHG11ELOVL2NEGR1, MEI1, NHP2L1, CSDC2, and POLR3HXCL1NTN1ARHGEF12KLF4LINC01360
Genes (47): ABCC5 ACSL5 AIDA ANTXR2 ARHGEF12 ATP2B4 BACE2 BCL11A BLK CAV1 CCNE1 CD36 CEBPA CHSY1 DSP EDN1 ELOVL2 FAM13A FERMT2 FGFR2 GATA4 GCKR GREB1L HAND1 HBP1 KLF4 LHFPL6 LIN28B MYC NTN1 PHACTR1 PITX2 PLPP3 PTGER4 RFX6 SHROOM3 SLC22A1 SNCA SOX17 SPRY2 STXBP5 TGFB2 TNFAIP3 TNFSF11 UPK3A XCL1 ZNF423
